Paper: PMC9239745
Gene lists read by software from the paper's tables and supplementary files (Rummagene). Names were converted to human gene symbols, whatever the organism studied; row order is not kept.

Column: supplementary_table_8_ddac017.xlsx-Supplementary_8-Unnamed_5
Caption: FDR. Of the 230 significant events, 157 included one or more novel exon junctions (**Supplementary Material, Tables S8**)  Click here for additional data file
Genes (187): VPS35L, DNER, TPM2, NIN, TRPV4, AZIN1, RIPK2, HIF1A, HDGF, USP24, MCPH1, ARID5A, BRD8, SEC61G, COMTD1, SERPING1, RPL37, ARAP1, CNOT1, CHI3L1, COL1A2, DNAJC13, TIMP3, ACAN, UBA1, ANP32A, SERBP1, TMED10, ASPH, B3GLCT, NPIPB3, SAMD4A, TPM1, RBBP4, GOLGA1, COPA, PAPSS2, EFCAB14, DORIP1, AFF4, PTMS, DPYD, IFI16, NPAS2, NGLY1, TTC17, TNFRSF11B, NELFCD, PPFIBP1, PAM, MCOLN2, MELTF, CFH, HAPLN1, BGN, PFKFB3, SSB, TGFBI, HSP90AB1, RBMX, MAP4K4, ITGB8, C12orf57, SLC35E3, STAG2, GNL1, ATF3, METTL14, HMGA1, NET1, EPN1, YWHAQ, TEF, USP9X, GSAP, PRDX1, CNOT7, MAP4, CDK11B, CALD1, EIF4A3, PRRC2B, SH3KBP1, PTPRE, COL11A1, CCHCR1, RASAL2, TEAD1, FAM50A, MIB2, DOCK8, PLA2R1, BAHCC1, TUBB, EIF2AK3, RNF40, NOP53, COL2A1, CD99L2, CHD2, STRADB, SIPA1L2, UFL1, RBCK1, IL6ST, UNG, CLK1, RTN4, CCDC174, PPP3CA, LMO4, PLS3, ABI3BP, CRBN, RPL14, NCOA4, EI24, LRP1, CYLD, SYNJ2, RHBDD3, FCHSD2, TBC1D3, SET, RPS14, AKR1C1, SLC7A2, OLFM1, GTPBP3, MORF4L1, CWC15, PLEKHH3, H2AZ1, TMX4, BLTP3B, ATP13A3, BIRC6, DOC2B, EXOC7, LRPAP1, NUDC, TNC, GADD45A, SQSTM1, CDS2, RPL22L1, DNAJC8, APLP2, CCNL1, SESN3, H3-3B, PDIA4, SAT1, COL1A1, ADCY6, DOCK11, RHBDF1, WIPI1, HNRNPH1, ACOT9, PARP6, CALR, MDM2, IBSP, FN1, LOXL4, CFL1, PSMC4, MMUT, TBC1D23, HNRNPA3, KCTD9, CD81, RGL2, SPATA20, WASHC1, ATG2B, GANAB, AKR1C2, SERPINE1, PHF1, ATP6V1A, TGFBRAP1, HNRNPM, ACTR3C, MAP3K5, RARS2

Column: supplementary_table_8_ddac017.xlsx-Supplementary_8-Unnamed_13
Caption: FDR. Of the 230 significant events, 157 included one or more novel exon junctions (**Supplementary Material, Tables S8**)  Click here for additional data file
Genes (201): WASHC1, SERBP1, UFL1, UNG, NPAS2, RBBP4, CDS2, CNOT1, TUBB, CALD1, CCNL1, COL11A1, RIPK2, C12orf57, LMO4, GNL1, H3-3B, COL1A1, MAP4K4, EIF4A3, ARID5A, SLC35E3, CFH, LRP1, OLFM1, CD99L2, MAP4, BRD8, GARS1, SYNJ2, EXOC7, ST6GALNAC6, UBA1, GADD45A, AKR1C2, NGLY1, SIPA1L2, TTC17, YWHAQ, SAMD4A, KCTD9, ANP32A, GSAP, NOP53, TBC1D3, NUDC, COMTD1, DNAJC13, HNRNPH1, RPL37, CFL1, IBSP, MCPH1, MT2A, PPFIBP1, RNF40, RGL2, MIB2, TEF, EI24, PDIA4, QARS1, MORF4L1, TIMP3, COL1A2, BIRC6, SH3KBP1, RBMX, SNRPB, SLC7A2, GANAB, TNC, TBC1D23, HIF1A, DNAJC8, FN1, GTPBP3, TEAD1, PTMS, RPL22L1, TRPV4, CHI3L1, ZC3H11A, ATP13A3, ACOT9, MVP, GAS7, SAT1, MARCHF5, LRPAP1, AKR1C1, IL6ST, S100A4, PSMC4, NELFCD, RARS2, CWC15, IFI16, FCHSD2, HAPLN1, SERPING1, LOXL4, SQSTM1, PLEKHH3, PAM, PRDX1, EIF2AK3, USP9X, ASPH, AZIN1, SEC61G, SET, DNER, NET1, DORIP1, CCHCR1, NCOA4, SSB, MELTF, NIN, HSP90AB1, DOCK8, ATP6V1A, SQOR, PHF1, TGFBI, ARAP1, HDGF, GOLGA1, PLA2R1, PFKFB3, CLK1, RPL14, CYLD, RPS14, B3GLCT, HNRNPM, WIPI1, SPATA20, CALR, TPM2, HMGA1, RHBDD3, USP24, ACAN, MDM2, ITGB8, ACTR3C, ADCY6, VPS35L, CNOT7, HNRNPA3, CRBN, ZNF503, COL2A1, RHBDF1, TPM1, DPYD, DOCK11, RASAL2, BAHCC1, PTPRE, CDK11B, KLC1, U2AF1L4, AFF4, TGFBRAP1, SERPINE1, RAB4B, ABI3BP, H2AZ1, MMUT, ATG2B, STAG2, STRADB, RTN4, BGN, RBCK1, SESN3, FAM50A, PAPSS2, MCOLN2, BLTP3B, TNFRSF11B, METTL14, HSD17B12, PLS3, PPP3CA, MAP3K5, CCDC174, TMED10, ATF3, DOC2B, EPN1, CD81, APLP2, TMX4, COPA, PARP6, CHD2, EFCAB14
